Paper: PMC13768737
Source: Rummagene, which extracts columns of genes from supplementary tables. Genes are given as human symbols even where the study used another organism, and not in the table's order.

Column: HBM-47-e70659-s001.docx-6-Table_S4_Number_of_contributing_experiments_for_significant_clusters_identified_in_single-dataset_ALE_analyses_1; HBM-47-e70659-s001.docx-7-Table_S5_Number_of_contributing_experiments_for_conjunction_and_contrast_analyses_1
Genes (6): C7, C2, C6, C3, C5, C4A
